Paper: PMC5820685
Source: Rummagene, which extracts columns of genes from supplementary tables. Genes are given as human symbols even where the study used another organism, and not in the table's order.

Column: MSB-14-e7656-s004.xlsx-Dataset_EV3-Unnamed_1
Caption: less well‐studied query genes (a full list of predicted interactions can be found in **Dataset EV3**)  Dataset EV3  Click here for additional data file
Genes (141): ADGRV1, AFDN, AR, ARID1A, ARNT, ASXL1, ATP1A1, BCL2, BCORL1, BRAF, BTK, CACNA1D, CALN1, CBFA2T3, CBL, CCDC73, CD274, CDKN2A, CDKN2B, CFHR1, CFHR3, CHD9, CHGB, CLASRP, CLTCL1, CNTRL, CSF3R, DMRTA1, DNAH10, DNAH7, DNAH9, DOCK3, DSP, DST, EP300, ERBB4, ERI2, ETV6, EZH2, FAM193A, FAT3, FES, FH, FHIT, FLT3, FOXL2, GALNTL6, GATA2, GON4L, GPR18, GSTM1, HNF1A, HOXA11, HOXA13, HOXC11, HOXC13, HOXD13, IDH1, IFNE, IKBKB, IKZF1, IMMP2L, ITGA6, ITGB7, JAK1, JAKMIP1, KANK1, KIT, KRAS, LCE3B, LCE3C, LIMK2, LMO2, LYL1, MACROD2, MAFB, MDN1, MN1, MRTFA, MTAP, MUC1, MYB, MYC, MYH8, MYO7B, NLRP3, NRAS, NUP214, OLIG2, P2RY8, PAX3, PAX7, PCDH15, PCDHB11, PCDHB8, PCM1, PHF3, PIK3CA, PIM1, PKHD1, PLAG1, PLOD3, POU5F1B, PRRC2C, PTEN, PTPN13, PTPRB, PTPRC, RAD54L2, RBFOX1, RET, RNF43, RPL22, SACS, SCAPER, SCFD1, SCN7A, SIRPB1, SLC45A3, SMAD4, SMARCA4, SPAG17, SPEG, SPTAN1, SSX1, STAG2, TAF1L, TCF7L2, TMPRSS2, TP53, TRANK1, UGT2B17, UGT2B28, USH2A, WAS, WT1, WWOX, ZBTB16, ZNF18, ZNF257, ZNF521

Column: MSB-14-e7656-s003.xlsx-Dataset_EV2-Dataset_EV_2_Cell_line_variants
Caption: as queries if they contain an alteration in at least three distinct cell lines (**Dataset EV2**)  Dataset EV2  Click here for additional data file
Genes (208): ADGRV1, AFDN, AFF4, ALK, AMER1, AR, ARID1A, ARNT, ASXL1, ATP1A1, B2M, BCL11B, BCL2, BCORL1, BRAF, BRCA2, BTK, CACNA1D, CALN1, CBFA2T3, CBL, CCDC73, CD274, CDH11, CDKN2A, CDKN2B, CELSR3, CFHR1, CFHR3, CHD9, CHGB, CLASRP, CLC, CLTCL1, CNTRL, COL6A6, CSF3R, DLL3, DMRTA1, DNAH10, DNAH7, DNAH9, DOCK3, DSP, DST, DYRK1B, EID2, EID2B, EP300, ERBB4, ERI2, ESRP1, ETV6, EZH2, FAM193A, FANCA, FAT2, FAT3, FAT4, FES, FFAR3, FH, FHIT, FLT3, FOXL2, GALNTL6, GATA2, GON4L, GPR18, GRM1, GSTM1, HNF1A, HOXA11, HOXA13, HOXC11, HOXC13, HOXD13, HYDIN, IDH1, IFNA1, IFNA10, IFNA13, IFNA14, IFNA16, IFNA17, IFNA2, IFNA21, IFNA4, IFNA5, IFNA6, IFNA7, IFNA8, IFNB1, IFNE, IFNW1, IKBKB, IKZF1, IMMP2L, ITGA6, ITGB7, JAK1, JAKMIP1, KANK1, KDSR, KIT, KLHL9, KMT2A, KMT2C, KRAS, LCE3B, LCE3C, LEUTX, LGALS13, LGALS14, LGALS16, LIMK2, LMO2, LYL1, MACROD2, MAFB, MDN1, MINAR1, MN1, MRTFA, MTAP, MTTP, MUC1, MYB, MYC, MYH8, MYO7B, NCOR1, NF1, NLRP3, NRAS, NUP214, OLIG2, P2RY8, PAX3, PAX7, PCDH15, PCDHB11, PCDHB8, PCM1, PHF3, PIK3CA, PIM1, PKHD1, PLAG1, PLEKHA6, PLOD3, POU5F1B, PRDM9, PRRC2C, PRTG, PSMC4, PTEN, PTPN13, PTPRB, PTPRC, PTPRT, RAD54L2, RAE1, RBFOX1, RET, RHOH, RNF43, ROBO1, RPL22, RTL1, SACS, SCAPER, SCFD1, SCN7A, SHPRH, SIRPB1, SLC45A3, SMAD4, SMARCA4, SOX9, SPAG17, SPEG, SPTAN1, SSX1, STAG2, SVIL, SYCP1, SZT2, TAF1L, TCF7L2, TIMM50, TMEM150C, TMPRSS2, TP53, TRANK1, UBR5, UGT2B17, UGT2B28, USH2A, WAS, WT1, WWOX, YLPM1, ZBTB16, ZNF18, ZNF257, ZNF521, ZNF546

Column: MSB-14-e7656-s006.xlsx-siRNA_reagents-Dataset_EV_5_Reagents_and_constructs
Caption: All siRNA sequences and constructs used for the TCF4/Wnt‐luciferase reporter assay are listed in **Dataset EV5**  Dataset EV5  Click here for additional data file
Genes (5): CTNNB1, GANAB, PRKCSH, UBC, UGP2
